Gene lists read by software from the paper's tables and supplementary files (Rummagene). Names were converted to human gene symbols, whatever the organism studied; row order is not kept.

Genes (550): RANGAP1 LRRC47 WDR73 PPM1K OGT RAC1 SESN3 CPSF1 SMG5 CTSL ALG9 COA4 NEK4 SF3B2 VIPAS39 HDAC11 CDYL ARFGAP2 LIPA CCDC191 PIGM GPSM2 IFIH1 NAGA TBC1D25 DNAJC28 KANSL2 TUT4 TRIM56 GATA4 BHMT PRDX1 YIPF3 ECHS1 DOHH TRAF3 CUL2 MED1 MKRN2 XPNPEP3 GFPT1 TEX2 RETREG2 RSL24D1 NPEPPS HYOU1 TDG FBXO6 NR1D2 KCNN2 TFB1M CPNE8 LITAF RBM42 PPAT NOLC1 TLCD2 MRPS23 RERG NFAT5 DCAF12 NOMO1 SRPRB REXO4 GTPBP4 POLR3K SRSF7 LRRC28 GDA NME6 MADD TANGO2 DNAJB11 MTPAP ANXA5 RUNDC1 TET3 LIG4 TMEM41B SLC5A6 KLHL20 FAF1 PXK RBFA INHBA SFI1 TAF11 CDC42SE2 LSM1 SIRT5 FBXL20 GALNT14 GPN1 GOLGA4 SLC35D2 ZBED5 USO1 MOGAT1 SNX13 PPARG NEK7 MIX23 POMGNT1 COPB2 CAPN15 TOB2 TLE4 GTF2B SLC17A9 TK1 FURIN MIB1 UBTF NCOA2 CWF19L1 MRPS25 MAP2K5 PIK3C2A IMPDH1 GPR180 MKKS STAT5B MEIS1 MED10 ARHGAP17 NTHL1 GRWD1 CTDSPL2 FUBP1 FKBP8 PXMP4 NSRP1 SMYD5 GPN2 SPCS2 COPS3 DENR TMEM115 CLK2 FMNL2 LYAR SLC6A6 CPTP TGS1 HSPA5 KPNA3 BRCC3 MICAL3 CRLF3 ZDHHC4 PDE12 GID8 NUDT9 GAPVD1 STARD9 PAOX MEGF6 CDC45 ABCC4 RRN3 PSMG1 SPTLC2 SMAD4 HECTD3 INTS3 KLKB1 STAM2 TBP REEP4 GPANK1 CASP7 GRAMD4 CHD2 NPR2 VNN1 RAD21 ARFRP1 ZFPL1 RASA4 TUBD1 PPP1R14B HELZ2 ZC3H15 SSR2 NOSTRIN FEM1B CPSF4 HSF1 PGM1 BET1 TMCC1 KCTD21 ABCF1 LETMD1 MSH5 CASC3 D2HGDH RBBP5 TCF4 TLK1 MRC1 PGP TXNRD3 MGAT2 MRPL58 PKDCC DDX42 TMEM245 NPAS2 DCAF13 GOT1 ANKRD39 WDR26 DHX29 LONP2 RIPK1 MICALL2 KDSR EFTUD2 NTMT1 PEX12 FLNB NR1I3 HCRTR2 AXIN1 MAN2A2 SMCO4 GOPC DENND1A STAB2 HIF1A DFFA FBXL14 MRPL53 SLC35E1 ABHD2 RNF38 ALG11 TRAPPC2 SZT2 HGH1 NSA2 PGM3 COX10 CCDC125 PPP2R1A IPO9 TBC1D2B MMACHC LGR5 KLHL21 PPP2R5A DNAJB6 UBE2G2 ZC3H12C SGPL1 NCBP3 AASDHPPT WDSUB1 TFG SMPD3 PDIA6 RPS5 ERG28 RRBP1 CACFD1 TAOK1 NARS2 SART3 TECPR2 HPS4 PPFIBP2 TRIM2 BPNT1 CHUK COQ7 CUTC HYKK WDR24 MRPS30 PHOSPHO2 AMD1 FNIP1 TSEN34 TSPAN9 SNX21 KLHL24 MKNK1 HMCN1 DDHD1 RBM25 KTI12 SEC23B SELENOO DEK WDR89 MANF KAT6B CDIPT DHX38 SHB SMN1 PCSK7 ORMDL1 POLR3E RALGAPA2 LIMA1 MRPL20 CLCN2 TMEM69 NDE1 EIF2S1 HSPA13 ATP6V0A1 AHSA1 DHX15 CIAO2B RAE1 ALG2 DNAJC22 MITD1 HDDC3 SS18 CENPX MCM10 SNX11 INTS5 HUNK DNM1 TAMALIN RAB32 SAFB2 CASP9 DDX24 DCAF7 MAF1 NEK6 SORBS3 SLC40A1 TMEM134 RBM39 MED11 ANXA4 ZDHHC16 HOOK3 COPE PTK2 PABPC4 CARHSP1 AHI1 RAB30 WDR81 ERCC2 INSR COA7 KIZ NLK SGF29 TSPAN31 GFER SMG6 FMN1 SIRT1 KIDINS220 CLASP2 SMOX NSF SRSF4 SLC7A2 SPOUT1 USP2 LIG3 BAZ2B PMS1 EPS8L1 HEXA IPPK ZNG1A RPL38 UBR3 ZDHHC3 MPDZ LIN52 BET1L GBF1 UROS MRPL38 RPS20 WNT2B CELSR1 RARS1 FAT1 CAD PSENEN THAP11 PACSIN2 METTL1 PARP1 GEN1 SGSM3 LRP6 TSR3 RPL5 ADAR SPAG9 SLC10A7 CALR TRIO NUDT16 PGGHG AMBRA1 CSAD SEC22B RNF141 ORAI1 PRPF38B TRA2B NAE1 TOM1L2 UBOX5 PDE9A GLIS3 TRAPPC11 EIF2AK3 PECR ARRDC3 NAGPA GOLGA1 TADA2B G3BP2 PARP2 CSTF2 DGKD PQBP1 MPND XDH POLR1H BFAR TBC1D4 ANKRA2 SPRTN STRIP1 GKAP1 FOXK2 LMTK1 SRFBP1 COPB1 SRP68 PTPRF RECQL5 LARP4 TBCEL SYT1 PRKACB ATF6B MEN1 RAD18 TRAK1 EDEM1 UBE2H RNGTT SNIP1 PRPS1 PRKAA2 TACC2 RPS13 TRIP11 EDC4 BBS4 POLR2B AIMP1 PUF60 GMPPB LIN9 COQ10B TRIM3 ADAT2 TTC14 SSNA1 ANXA3 TBK1 GOSR2 GID4 AKTIP MED19 RANBP10 TIMM29 AARS1 PRPF39 SLIRP FGD6 DCLRE1A SCMH1 ECD TTC1 CHST14 MASTL VAC14 WDCP ABHD16A PIGG PHRF1 RNF185 GFOD1 DNAJC7 RBSN TDP1 VPS13C ZC3H11A CDK2AP1 USPL1 IDNK CAAP1 FMO5 FBXO42 TJP1 RBM48 HEATR3 RPS6KB1 FRMD8 FAM13A COX18 SORBS1 GCNT1 DLG1 PANK4 SBF2 FKBP15 TDP2 SNUPN ZFYVE26 PTPN11 NPLOC4 SLC35F5 MLX PFKFB3 TIMM10 CLIP3 FYRD1 KDM4A NMT1 NARS1 FKBP4 RNF10 NUS1 IPO4 RPTOR STT3B SUZ12 FASTKD1
Column: pbio.3000580.s031.xlsx-S7A_Fig-Unnamed_0
Caption: graphed as the mean ± SEM (n = 3–4). Numerical values are available in **S5 Data**  Original numerical values for S1D, S1E, S1F, S1G, S1H, S2A, S2D, S2E, S2F, S2G, S2H, S2I, S3D, S3E, S3F, S3G, S3H, S3I, S3L, S3M, S3N, S3O, S4E, S4F, S4H, S4I, S5A, S5B, S5C, S5D, S5I, S5J, S5K, S5L, S5M, S5N, S5O, S6C, S6E, S6F, S6G, S6I, S6L, S6M, S6N, S6P, S6R, S7A, S7C and S7D Figs.(XLSX)  Click here for additional data file

Paper: PMC6959563 (part 3 of 3)
